Paper: PMC9068950
Gene lists read by software from the paper's tables and supplementary files (Rummagene). Names were converted to human gene symbols, whatever the organism studied; row order is not kept.

Column: Table1.XLSX-Table_S1-Unnamed_1
Caption: Click here for additional data file
Genes (70): CCR5 NOS2 ABL1 NOTCH1 MAOA FKBP1A BACE1 NR1H2 ESR1 MPO COMT MTNR1A NCSTN IL1B ALDH2 ESR2 PARP1 PTGS2 CHRNA3 HTR1A SLC6A4 QPCT CXCL8 NGFR TLR9 PSEN2 BCHE ABCB1 APH1A PSEN1 PPARG GRM2 SHBG FYN VEGFA ICAM1 ACE ALOX15 MME VCP MAOB APP POLB ADRB2 PLA2G2A BACE2 MAP2K1 RPS6KB1 TTR GSK3B CHRM2 HTR2C CYP19A1 HTR6 MIF CTNNB1 DRD1 RAF1 MAPK14 ADRB1 TLR4 HTR2A CHEK2 F2 PTGS1 MAP2K2 MAPK1 SLC6A3 ALOX5 DRD4

Column: Table1.XLSX-Table_S1-CR_targets_correlated_with_tau_pathology
Caption: Click here for additional data file
Genes (70): KCNK2 TGFBR1 HTR1A NPY5R MMP2 P2RX7 MAPK11 MMP3 IL1B JUN RELA CTSK KCNK3 GSK3B DPP4 EPHX2 ALK CCR5 PDE7A CTSS ADRB1 CHEK2 MEN1 GABRG2 CDC25B HSD17B1 SQLE PDE10A BACE2 MAP2K2 VEGFA PTGES BCL2L1 GABRB2 ELOVL6 CCND1 NR1H3 FTO EPHX1 ITGB2 LIMK1 LCK ADRB2 EPHB2 PREP NFE2L2 TRPC3 HTR1B GLO1 HTR2B AR CTSB CHRM2 CTSH ALOX5AP CRHR1 GABBR1 MME TBXAS1 TCN2 REV1 ICAM1 CTSC TSPO CCND3 EDNRA STAT3 NAT1 ADORA2B PDE4A

Column: Table1.XLSX-Table_S1-Unnamed_12
Caption: Click here for additional data file
Genes (127): TTR QPCT APH1A ALOX15 MMP2 GRM2 MPO VCP CCND1 LCK CXCL8 MAP2K2 PPARG ALDH2 SLC6A4 RPS6KB1 ESR1 NOS2 ALOX5 HTR6 CCR5 MIF FTO HSD17B1 ICAM1 PTGS2 CYP19A1 SQLE EPHX2 VEGFA HTR1B GABRG2 RELA TLR9 ADRB1 GABBR1 HTR1A ALOX5AP TGFBR1 PSEN1 PDE4A MAOB EPHB2 MMP3 CDC25B ABL1 CHRNA3 DRD1 NOTCH1 BCL2L1 DPP4 SHBG HTR2A PTGES NR1H2 TRPC3 FKBP1A ELOVL6 APP GABRB2 ACE F2 NFE2L2 ITGB2 NPY5R PLA2G2A CTSC ABCB1 PREP MAP2K1 CHRM2 BACE2 AR TCN2 ESR2 MAPK1 MEN1 CTSS GSK3B POLB REV1 MAPK14 LIMK1 ALK GLO1 CCND3 COMT CTNNB1 KCNK3 TLR4 IL1B NCSTN EDNRA HTR2B ADORA2B CTSB FYN NGFR EPHX1 CTSH RAF1 BCHE MTNR1A NR1H3 BACE1 CHEK2 JUN MAOA SLC6A3 NAT1 PDE10A CRHR1 PSEN2 MAPK11 PARP1 P2RX7 DRD4 TSPO ADRB2 CTSK KCNK2 TBXAS1 HTR2C MME STAT3 PTGS1 PDE7A
